Paper: PMC6996850
Source: Rummagene, which extracts columns of genes from supplementary tables. Genes are given as human symbols even where the study used another organism, and not in the table's order.

Column: pone.0228068.s009.docx-0-Gene_short_name
Caption: Significantly altered genes in acute (PR-2-acute) and subclinical (PR-2-SC) HEV infections in pregnant women in the 2nd trimester with pair-wise comparisons done with non-pregnant healthy controls (NPR-control).(DOCX)  Click here for additional data file
Genes (35): ACTG1, CCR2, CD160, CD180, CD1A, CD244, COX5B, CPEB3, CX3CR1, CXCL10, CXCL5, DEAF1, GZMA, IL32, JCHAIN, LY86, MAP2K6, NDUFA8, NDUFAF1, NLRC4, NPTXR, PRDX1, PRDX3, RIGI, RNASE2, SIGLEC1, SOCS3, TIPE2, TLR10, TNFRSF17, TNFSF10, TNFSF13, UBE2D1, UBE3B, USP18

Column: pone.0228068.s014.docx-0-Gene_short_name
Caption: Significantly altered genes in acute (PR-2-acute) and subclinical (PR-2-SC) HEV infections in the pregnant 2nd trimester women with pair-wise comparison done with respective healthy pregnant controls.(DOCX)  Click here for additional data file
Genes (44): ATP5MK, CAMP, CCL2, CD63, COX5B, CXCL5, DEFA1, DEFA5, DYNLRB1, FCER1G, FIS1, G0S2, GADD45B, GZMA, HLA-G, IER5L, IFNG, JUND, LGALS1, NDUFA13, NDUFA7, NDUFB11, NDUFS4, NDUFS7, PF4, PLAUR, POMP, PSMA7, RHOB, RPS19, RPS6, S100A10, S100A11, S100A8, S100A9, SERPINB2, SOCS1, SOD1, SUMO2, TIMP1, TMSB4X, UBB, UBE2B, UQCR11

Column: pone.0228068.s006.docx-0-Gene_short_name
Caption: Significantly altered genes in acute (NPR-acute) and convalescent (NPR-conv) phase patients with HEV infection with pair-wise comparison with non-pregnant healthy controls (NPR-control).(DOCX)  Click here for additional data file
Genes (51): ACTG1, ARHGDIA, ARPC3, BPI, CD22, CD274, CD300LB, CD37, CD74, CREBBP, CXCL10, DMTN, DSTN, DUSP22, DUSP23, EP300, FOXRED2, GBF1, HTATSF1, ITGB2, JAK3, LGALS9, LILRA1, MAP2K1, MEFV, MMP25, MPO, MYD88, NR4A2, NUAK2, PDLIM1, PLAGL2, PRKCSH, PRPF8, PTK2B, RAB3D, RARA, RPTOR, SIGLEC1, SMAD4, SP2, TBX21, TICAM1, TNFRSF1A, TNFRSF21, TP53, TRIM65, UNC13D, VAV1, ZFP36, ZNF70

Column: pone.0228068.s015.docx-0-Gene_short_name
Caption: Significantly altered genes in acute (PR-3-acute) and subclinical (PR-3-SC) HEV infections in the pregnant 3rd trimester women with pair-wise comparison done with respective healthy pregnant controls.(DOCX)  Click here for additional data file
Genes (55): ACTG1, ARHGDIA, ARHGEF18, BPI, CCL3L3, CD180, CD300LB, CD68, CD74, CEACAM6, CEACAM8, CXCR1, CXCR3, CYP27A1, CYP4F3, DEFA4, DUSP22, ELANE, EP300, IER2, IRF2BP2, JCHAIN, LEP, LGALS2, LGALS9, LY96, MAP2K1, MEFV, MMP9, MPO, NLRC4, NUAK2, P2RX1, PDLIM1, PGLYRP1, PI3, PRKCSH, RNASE2, S100A12, SIGLEC12, SLPI, SMAD4, SPI1, TBX21, TGM2, TICAM1, TLR8, TNF, TNFAIP6, TNFRSF21, TNFSF10, TRIM58, UQCRB, VAV1, ZFP36

Column: pone.0228068.s007.docx-0-Gene_short_name
Caption: Significantly altered genes in acute NPR-acute, PR-2-acute and PR-3-acute patients with HEV infection with pair-wise comparison with non-pregnant healthy controls (NPR-control).(DOCX)  Click here for additional data file
Genes (151): AQP3, ATP5MK, AZU1, BCL2A1, BPI, C1QC, C2, CAMP, CCL2, CCL3, CCL3L1, CCL3L3, CCR1, CCR4, CCR7, CCRL2, CD109, CD177, CD1D, CD2, CD300LB, CD48, CD69, CD83, CD86, CD8A, CEACAM3, CEACAM5, CEACAM6, CEACAM8, CEBPB, CMTM2, CRISP3, CTSG, CXCL16, CXCL2, CXCL3, CXCL8, CXCR1, CXCR4, CYCS, CYP4F2, DDIT3, DDIT4, DEFA1, DEFA1B, DEFA3, DEFA4, DHX40, DUSP10, DUSP4, EDN1, ELANE, FCER1G, FFAR2, FFAR3, FIS1, G0S2, GADD45B, GP9, GPX1, GZMA, GZMM, HLA-DQA2, HLA-DRA, HSPA13, HSPA1A, HSPA1B, ICAM1, ICAM3, ICOS, IER3, IER5, IER5L, IFI27, IFI30, IFNG, IFNGR1, IL1B, IL3RA, IRAK2, IRAK3, JUN, JUND, KRT23, LEP, LGALS3, LILRA3, LILRA5, LILRB4, MIF, MMP8, MMP9, MPO, MRPL41, NDUFA13, NDUFA7, NDUFB1, NDUFB11, NDUFB7, NDUFC2, NDUFS5, NFKBIA, P2RY10, PGLYRP1, PHLDA1, PI3, PLAU, PLAUR, POMP, PRDX5, PRKCQ, PSMD7, PSMG2, PTGES, REL, RIPK2, RNASE3, RPS19, RPS6, S100A11, S100A12, S100A8, S100A9, SERPINB2, SERPINE1, SIGLEC12, SLPI, SMAD7, SOD1, SUMO2, TGM2, TLR2, TMSB4Y, TNF, TNFAIP6, TNFRSF10D, TNFSF9, TREM1, TREML1, TRIM38, UBA2, UBA52, UBB, UQCR10, UQCR11, UQCRB, USP12, VSIG4, XCL1, ZNF165

Column: pone.0228068.s010.docx-0-Gene_short_name
Caption: Significantly altered genes in acute (PR-3-acute) and subclinical (PR-3-SC) HEV infections in pregnant women in the 3rd trimester with pair-wise comparisons done with non-pregnant healthy controls (NPR-control).(DOCX)  Click here for additional data file
Genes (152): ARID5A, AZU1, BCL2A1, BPI, C1QA, C1QB, C1QC, C2, CAMP, CCL2, CCL3, CCL3L1, CCL3L3, CCL4, CCL4L2, CCR1, CCR4, CCR7, CCRL2, CD109, CD1D, CD300A, CD300LB, CD48, CD68, CD69, CD83, CD8A, CD9, CEACAM3, CEACAM5, CEACAM6, CEACAM8, CEBPB, CEBPE, CRISP3, CTSG, CXCL16, CXCL2, CXCL3, CXCL8, CXCR1, CXCR4, CYP4F2, CYP4F3, DDIT3, DDIT4, DEFA1, DEFA1B, DEFA3, DEFA4, DHX40, DKK3, DNASE2, DUSP10, DUSP6, EDN1, ELANE, FCER1G, FFAR2, FFAR3, G0S2, GADD45B, GP9, GPI, GPX1, GZMM, HLA-DPA1, HLA-DQA2, HLA-DQB1, HLA-DQB2, HLA-DRA, HLA-DRB1, HMOX1, HSPA1A, HSPA1B, ICAM1, IER2, IER3, IER5, IER5L, IFI27, IFI30, IFI6, IFNG, IFNGR1, IL1B, IL23A, IL3RA, INSIG1, IRAK2, IRAK3, ISG15, JUN, JUND, KRT23, LAMTOR5, LEP, LGALS3, LILRA3, LILRA5, LILRB4, MMP8, MMP9, MYL4, NFKBIA, OASL, P2RY1, P2RY2, PF4, PGLYRP1, PHLDA1, PI3, PLAU, PLAUR, POMP, PRDX5, PTGES, REL, RHOB, RIPK2, RPS19, S100A12, S100A6, S100A8, SELENBP1, SERPINE1, SIGLEC16, SLPI, SPI1, TGM2, THBD, TLR2, TNF, TNFAIP3, TNFAIP6, TNFRSF10D, TNFRSF12A, TNFRSF13C, TNFSF8, TNFSF9, TREM1, TUBA4A, UBA52, UBAP1, UBB, UBE2L6, UQCRB, UQCRH, USF2, USP36, VSIG4

Column: pone.0228068.s013.docx-0-Gene_short_name
Genes (46): ARHGDIA, ARHGEF18, C4BPA, CD180, CD1C, CD74, CD79A, CEACAM6, CXCL1, CXCL13, CXCR1, CXCR3, DEFA4, DHX40, DUSP22, DUSP23, ELP1, HLA-DQB2, IFI35, IL1B, JCHAIN, LEP, MEFV, MMP9, MPO, NLRC4, NUAK2, PI3, PLAGL2, PRKCSH, PTGS2, RIGI, RPTOR, SP2, SPI1, TICAM1, TLR8, TNF, TNFAIP6, TNFRSF10D, TNFSF10, UBA2, UQCRB, VAV1, VSIG4, ZFP36

Column: pone.0228068.s012.docx-0-Gene_short_name
Caption: Significantly altered genes in acute NPR-acute, PR-2-acute and PR-3-acute patients with HEV infection with pair-wise comparison done with respective healthy pregnant controls (PR-2-control and PR-3-control).(DOCX)  Click here for additional data file
Genes (110): AQP3, ARHGDIA, ATP5MK, BCL2A1, BPI, C1QA, C1QB, CAMP, CCL2, CCL3, CCL4, CCR1, CD180, CD1D, CD300LB, CD48, CEACAM6, CEACAM8, CEBPB, CEBPE, CLEC4E, CMTM2, CRISP3, CST7, CXCL1, CXCL13, CXCR1, CXCR3, CYP27A1, CYP4F3, DEFA1, DEFA4, DHX40, DNASE2, DUSP22, DUSP4, ELANE, FCER1G, FFAR2, FIS1, G0S2, GADD45B, GP9, GPX1, GPX4, GZMA, GZMM, HSPA1A, HSPA1B, HTATSF1, ICAM3, ID1, IER3, IER5L, IFI27, IKBIP, JCHAIN, JUN, JUND, KRT23, LEP, LGALS9, LY96, MEFV, MMP9, MPO, MYL4, NDUFA13, NDUFA7, NDUFB11, NDUFB7, NDUFC2, P2RY1, PF4, PGLYRP1, PI3, PLAUR, PRDX4, PRDX5, PRKCSH, PSME3, PTGES, RIGI, RNASE2, RPS19, S100A11, S100A12, S100A8, S100A9, SMAD2, SMAD4, SOD1, SPI1, TBX21, TICAM1, TLR8, TMSB4Y, TNFAIP6, TNFRSF10D, TNFSF10, TREML1, UBA2, UQCR10, UQCR11, UQCRB, USP1, VAV1, VNN2, VSIG4, WDTC1

Column: pone.0228068.s008.docx-0-Gene_short_name
Genes (142): AZU1, BCL2A1, BPI, CAMP, CCL2, CCL3, CCL3L1, CCL3L3, CCL4, CCL4L1, CCL4L2, CCR1, CCR4, CCR7, CCRL2, CD109, CD1D, CD2, CD28, CD300A, CD300LB, CD48, CD5, CD69, CD83, CD86, CD8A, CEACAM3, CEACAM5, CEACAM6, CEACAM8, CEBPB, CHAC1, CRISP3, CSF2, CXCL2, CXCL3, CXCL8, CXCR1, CXCR4, DDIT3, DDIT4, DEFA1, DEFA1B, DEFA3, DEFA4, DHX40, DNASE2, DUSP10, EDN1, ELANE, FFAR2, G0S2, GADD45B, GPI, GPX1, GZMM, HLA-DPA1, HLA-DQA2, HLA-DQB1, HLA-DQB2, HLA-DRA, HMOX1, HSPA1A, HSPA1B, ICAM1, ICOS, ID3, IER3, IER5, IER5L, IFI27, IFNG, IFNGR1, IL1B, IL3RA, IRAK2, ISG15, JUN, JUND, KRT1, KRT23, LAMTOR5, LEP, LGALS3, LILRA5, MARCKS, MMP8, MMP9, MYL4, NDUFB7, NFKBIA, NFKBID, NFKBIZ, NR4A1, NR4A3, OLR1, P2RY10, P2RY2, PF4, PGLYRP1, PHLDA1, PI3, PIK3IP1, PIK3R1, PLAU, PLAUR, POMP, PRKCQ, PSMG2, PTGES, PTGS2, REL, RHOB, RIPK2, RPS19, S100A8, SELENBP1, SERPINB2, SLPI, SPI1, TGFB1, TGM2, THBD, TLR2, TNF, TNFAIP3, TNFAIP6, TNFRSF10D, TNFRSF13C, TNFSF8, TREM1, TRIM38, TUBA4A, UBA2, UBA52, UBAP1, UBB, UQCRB, USP36, VEGFA, VSIG4

Column: pone.0228068.s005.docx-0-Gene_short_name
Caption: profiling approach revealed that out of a very large number of immune related genes (**S3**)  Significantly altered genes in acute (NPR-acute) and convalescent (NPR-conv) phase patients with HEV infection with pair-wise comparison with non-pregnant healthy controls (NPR-control).(DOCX)  Click here for additional data file
Genes (145): AQP3, ATP5MK, BAX, BCL2A1, C1QA, C1QB, CAMP, CCL2, CCL3, CCL3L3, CCL4, CCL7, CCR1, CCR4, CCR6, CCR7, CCRL2, CD109, CD1D, CD2, CD247, CD28, CD48, CD55, CD69, CD79A, CD79B, CD86, CD8A, CD8B, CD96, CEACAM6, CEBPB, CEBPE, CFD, COX5B, COXFA4, CST7, CXCL8, CXCR4, CXCR6, DAPK3, DDIT3, DDIT4, DEFA1, DEFA3, DNASE2, DUSP10, FCER1G, FCGRT, FCN2, FFAR2, FIS1, G0S2, GADD45B, GZMA, GZMM, HERPUD1, HLA-A, HLA-DQA2, HLA-DQB1, HLA-DQB2, HLA-DRA, HLA-DRB1, HLA-F, HLA-G, HMOX1, HSPA1A, HSPA1B, ICAM3, ICOS, ID1, IER3, IER5L, IFI27, IFI30, IFI6, IFITM1, IFITM3, IFNG, IFNGR1, IL1B, IL23A, IL3RA, ISG15, JUN, JUND, LAMTOR5, LGALS1, LGALS3, LILRA5, NDUFA1, NDUFA13, NDUFA6, NDUFA7, NDUFAB1, NDUFB1, NDUFB11, NDUFB2, NDUFB7, NDUFC2, NDUFS4, NDUFS5, NDUFV2, NEDD1, NFKBIB, OASL, P2RY1, P2RY10, P2RY2, PF4, PHLDA1, PI3, POMP, PRDX1, PRDX5, PRKCQ, PSMA7, PTGES, RHOB, RIPK2, RPS19, S100A10, S100A11, S100A6, S100A8, S100A9, SERPINB1, SERPINB2, SLPI, SOCS1, TGM2, TMSB4Y, TNFRSF1B, TNFRSF4, TNFRSF8, TNFSF8, TRAT1, TUBB4B, UBA52, UBB, UQCRC1, UQCRC2, USP9Y, VCAM1
